Paper: PMC11973501
Source: Rummagene, which extracts columns of genes from supplementary tables. Genes are given as human symbols even where the study used another organism, and not in the table's order.

Column: OPEN-14-e202400153-s001.pdf-0-Unnamed_0
Genes (5): BAG6, C6orf47, CLIC1, GPANK1, PRB3
